Paper: PMC11471252
Source: Rummagene, which extracts columns of genes from supplementary tables. Genes are given as human symbols even where the study used another organism, and not in the table's order.

Column: mmc3.docx-1-Genes_PCR
Genes (20): KLRC1 CCL5 TIGIT TLR6 IRF8 KLRD1 KLRK1 PRF1 LEF1 IL15 NLRP3 MMP14 KIT KIR2DL1 FASLG GZMB TCF7 IL4 TNF KIR3DL1
